Paper: PMC8393559
Gene lists read by software from the paper's tables and supplementary files (Rummagene). Names were converted to human gene symbols, whatever the organism studied; row order is not kept.

Column: biomolecules-11-01211.nxml--Genes
Caption: VEGFA, COX5B, UQCRFS1, and IL6 as the top five hub nodes of the network (**Table 3**)  Hub and bottleneck genes of the PPI network. The top five genes derived from the PPI network using MCC, MNC, Degree, EPC, and EcCentricity algorithms of the CytoHubba plugins in Cytoscape and top five bottleneck genes determined from the BottleNeck algorithm are presentedCYC5VEGFAIL6UQCRFS1UQCRC1COX5BACKR3/CXCR7FYN
Genes (6): FYN UQCRC1 COX5B IL6 VEGFA UQCRFS1
